Paper: PMC9605867 (part 2 of 2)
Source: Rummagene, which extracts columns of genes from supplementary tables. Genes are given as human symbols even where the study used another organism, and not in the table's order.

Column: 41586_2022_5275_MOESM3_ESM.xlsx-ST14_-_Cluster_genes-Unnamed_1
Caption: We performed genetic analysis of up to 5,380,080 individuals from 28**1**  This file contains Supplementary Tables 1–16
Genes (10): NSUN2 EXOSC2 SNRPB RBM28 SMARCA4 SMC3 SON SMC1A EIF4A3 PQBP1

Column: 41586_2022_5275_MOESM3_ESM.xlsx-ST14_-_Cluster_genes-Unnamed_2
Caption: We performed genetic analysis of up to 5,380,080 individuals from 28**1**  This file contains Supplementary Tables 1–16
Genes (10): QRICH1 CREBBP KDM3B CTDP1 ARID2 POGZ ARID1A ARID1B PCNT EP300

Column: 41586_2022_5275_MOESM3_ESM.xlsx-ST14_-_Cluster_genes-Unnamed_3
Caption: We performed genetic analysis of up to 5,380,080 individuals from 28**1**  This file contains Supplementary Tables 1–16
Genes (10): ESCO2 FAM111A FANCI FANCD2 BRCA2 RECQL4 CPAP FANCB CEP152 TRAIP

Column: 41586_2022_5275_MOESM3_ESM.xlsx-ST14_-_Cluster_genes-Unnamed_4
Caption: We performed genetic analysis of up to 5,380,080 individuals from 28**1**  This file contains Supplementary Tables 1–16
Genes (10): ARID1B CREBBP SMAD4 EP300 ANKRD11 ARID1A RAI1 KMT2A KMT2C NSD1

Column: 41586_2022_5275_MOESM3_ESM.xlsx-ST14_-_Cluster_genes-Unnamed_5
Caption: We performed genetic analysis of up to 5,380,080 individuals from 28**1**  This file contains Supplementary Tables 1–16
Genes (10): BGN FBN1 MGP LOX COL1A2 SPARC COL1A1 MMP2 PDGFRB FN1

Column: 41586_2022_5275_MOESM3_ESM.xlsx-ST14_-_Cluster_genes-Unnamed_6
Caption: We performed genetic analysis of up to 5,380,080 individuals from 28**1**  This file contains Supplementary Tables 1–16
Genes (10): GSC NOG SOX3 GLI3 WNT5A GLI2 TBX1 FBN2 ROR2 MSX2

Column: 41586_2022_5275_MOESM3_ESM.xlsx-ST16_-_SMR_genes-Unnamed_2
Caption: We performed genetic analysis of up to 5,380,080 individuals from 28**1**  This file contains Supplementary Tables 1–16
Genes (2011): MTERF2 BNIPL IGDCC3 PIP5K1A SLC16A7 IPCEF1 ZNHIT1 NINL COPA REEP5 MIF ANXA10 WDR1 DNAI4 EIF4G3 ESYT2 TRIAP1 ZNF506 TIPARP CADM2 DNAJC30 ZNF408 NEK10 ENPP5 CBX6 TLR6 EVI5 KIF21A DNAAF10 SPATA1 METTL8 CRTC3 NPIPB7 SLC16A6 MANBAL HIC2 PADI2 EYA4 LIN7B GLDN MAP7D1 PFKFB2 C16orf86 RNF169 CACNA2D1 RNF40 CHPT1 SH2B2 RMDN1 ARL8B TMEM50A FCHO1 DOK2 LUZP1 H2BC12 NAGS GAA DNAJC2 AKIP1 BTN2A2 OAT SULT1A2 PABPN1L CNNM4 RRM2 CEP170 MAP2 MTF1 TMEM60 CADM4 ANKDD1A HLA-G FZD2 TOX GRIN3B CDCA2 NDRG3 CRIM1 FZD9 ERMARD MIMS2 SNX11 MRPS21 PDCD5 LYSMD1 TRPM4 S100A13 COX11 SCRIB DUSP10 CENPK ORMDL1 TSEN34 MLXIPL PRIM1 HDAC11 PPME1 RRBP1 KMT2B SERPINF1 FOXK1 ARFGEF2 KIAA0930 CHPF2 TLN1 POLR2M PROZ EPM2A SIRPA PHOSPHO2 IQCE FZR1 PJA2 BCL2L1 TSPAN13 SPMIP6 GPR156 SLC25A1 OLFM2 PYROXD2 NMT2 PIP4P2 SUPT3H SPG7 APOE PGBD1 TCP11L2 LYZ RUFY3 C1orf159 CCDC126 KIF1B CCDC88B GDF5 CYBA RPUSD4 CALU GLTP PTDSS2 UBE2L3 MAX PXMP4 SPG21 ATL2 MED31 ADAMTS2 HTR2A CLDN20 KREMEN1 ADCY2 TSPYL5 SFXN1 NIN NRM SLC66A3 MAFK ZNF213 DOHH THADA ATXN2L PWWP2A ZNF160 STEAP4 DNASE2 METTL22 AKR1E2 SOST ITSN1 GPR19 PLEKHD1 LOC107984876 IGFALS MFAP2 AACS GPC5 ACHE GLT8D1 CENPW CCS SLC26A2 TAMM41 CRACD ANKRD50 CC2D2A PIF1 PCMTD2 PHLPP2 HTR1F IL10RB ATP6V1D EPCAM PPM1F SH2D3A TM2D3 KCNJ12 VMA22 TMBIM1 CIB4 RBCK1 TESC SEC31B USP36 UBE3B HAUS3 SEMA3A PDGFB INCENP RBL1 PIAS1 GIN1 RAB3B LYSMD4 RAB29 PWP1 HOOK2 TMEM216 CERS5 NRIP3 ZNF573 ARFGAP3 KIF24 CDC14A NPIPB9 FAM76B C19orf18 ZNF17 PCDHB10 ANP32A ERICH2 EXOSC9 CYP27B1 EFCAB13 ZNF142 PRKRIP1 PLEKHG3 GLMP PYCR1 SRGAP1 FASTK SELE ZAR1 MRPL27 RAB24 GRAMD1A PPIF IMPA2 PNO1 PLA2G4C PTPN13 HINT3 SLC28A2 BMP8A DDHD2 EGF ARHGAP32 CBY1 DHRS7 LRR1 SLC12A2 EFEMP1 SLC25A12 STT3B HNRNPH1 MTRFR DLGAP1 GAS7 GRIK5 NRG4 SHF TRIOBP SIRT6 TIMM44 TXLNA GFOD1 MTOR HDLBP GRPEL2 RIMKLB ALKBH5 PKDCC RPP21 PNPLA1 SAP30L PSMD13 RNF217 PITPNM2 CUL9 ITPR3 UBA6 OPN1SW PEX7 RAB23 LIMS1 RPL13 SLC27A5 DUOX1 CABLES1 FBXW8 LBX2 ALG12 DDX42 LAP3 SOWAHB PNKD IPO7 FRS2 HRCT1 CFAP70 MAL2 IMP4 LPP LIME1 SPSB1 DNALI1 RAC1 TTC3 SLC5A2 ATE1 PIH1D1 NPR2 MRPL30 CDK2AP1 MPHOSPH6 BUD23 RPIA MPDZ PRDM4 ERI1 CSDC2 RAPGEFL1 TEKT2 CPNE3 LINGO1 TAB1 TMEM258 BCL11A NUPR2 PDK2 CRACDL LY6K ZNF554 NECAB3 ARHGEF26 CNIH4 DOCK9 RTN1 METTL15 AFDN FAM234B ERLN CGNL1 ADAD2 PENK CDO1 CEP57 PEX5 COG6 MYL12A PGPEP1 UQCC2 ZNF273 SPATC1 MED28 C4A RPSA TBX19 PRMT2IP MOXD1 SLC41A1 MLPH PDE8A ZNF703 LIPT1 B4GALNT3 THOP1 WDR90 SPRYD3 MAP1S TRIM27 HIVEP3 CERK PSRC1 CPNE6 MTCL3 DCBLD2 VPS4A LMCD1 AKR1C1 RASSF9 XPC SLC7A1 CRIPT DOC2A ZNF749 CRABP2 C3orf18 GLP1R TEX261 ITPRIP CALB2 PCNA PLEKHH2 GPR135 PCNX4 STX2 MAP3K1 IQGAP1 ZNF827 ROGDI PITX1 CYP46A1 CAMKMT BLOC1S2 RIC3 TIE1 GIGYF2 HEY2 GNA12 FAM219A XPNPEP3 MDM4 TMEM170A NARS2 CCDC91 UGDH PIK3CB AP3M1 H4C16 LRP5 VAMP4 JHY DUSP15 EIF6 BBS7 LYNX1 DOK6 TRPC4 USP35 GLRX5 LSAMP CBR1 CHAF1A MAFF PINLYP RAB5C SPART PGAP6 PEX1 SH3PXD2B B3GNT7 LTBR MMAB PGPEP1L FGF2 SDCCAG8 KRTCAP3 CD59 RIC1 PCSK1 CRK TSC1 WASF1 SMARCD1 EIF2B1 STK36 SCN4B KANSL1 GBP3 SLC66A1 NEDD8 DDT EGFL8 TBC1D12 LRMDA STMP1 PPM1G RHEB TMEM106B TMEM129 P4HA2 PIERCE2 ARHGAP33 C12orf75 CPT1C NHLH1 HLA-DOB TMEM176A DENND4A DGAT2 LPGAT1 SLC13A4 CCDC8 PIGP CTSF CDC16 SLC35F5 SASS6 AK3 PLEKHJ1 ZBTB32 MYORG FMO3 GCH1 MEIKIN RGS9BP VPS16 POM121C MYO9A EPHA2 SGCA RUVBL2 OAS1 HLA-DPA1 CCDC85A DHCR24 POLDIP2 CMPK1 SCAND1 CELSR2 CFB THEM6 KIAA0753 TMEM91 FASN ZNF844 ABCC6 PSD4 P4HA3 PLEC HSPB9 SNRPE IL20RB GTPBP10 ERAP1 STRADA ADAM9 GPATCH1 GAREM2 SYTL2 MGAT3 TIPIN RTCA ATP6V1E2 C14orf39 TTLL4 HPS1 STING1 CBFA2T3 FBLN1 ZNF638 MYADML2 MOB1B PARP14 FITM1 FAM153A RNF4 LY6G5B ANP32B HSD17B13 APAF1 ATP5MC3 GRPEL1 RAC3 MAPT CWF19L1 ZNF429 LAMA5 RARA COL11A2 TSPAN9 MGST3 PXDN GABRR2 TMEM86A BOLA1 LLPH TESK2 DRG2 CDS2 PCK2 SSU72 NYNRIN TOP1MT SELENBP1 STIL TPD52 NOL9 PCDHB14 USF2 PSMB3 MPIG6B EGLN3 TMEM11 SLC39A14 SH3D19 TMED2 SLC4A7 ZNF76 PSMC3 NPIPB2 MED13 NTN5 FAXC GID8 SPAG8 SLC2A9 CLOCK FHIP1A TSPAN31 GATB C3orf38 ZFP28 VNN1 DISP2 EEF2 FADS1 ZNF585B MRGPRX3 CDC42 POM121 HIP1 CGGBP1 SAMD1 ATP13A2 UBL7 NASP ZCWPW1 RUFY4 LDHAL6A TET2 SYNE2 FAM114A1 CREB3L4 IQCB1 DAP SACK1E ZNF707 UBR7 MMP24OS ADO RAVER1 AAMP R3HCC1L DYNC1I2 GSDME PLCD3 MIER3 FLOT1 ROCK2 RICTOR RFLNA PABPC1L CNKSR3 FUBP1 GLOD4 ELOVL7 STK25 DDR2 UPF3A VPS33A MAN2C1 RAD9A TRIM41 ZNF544 GMCL1 ZDHHC6 CD226 CBFA2T2 PDCL3 VSTM4 NBEAL1 CCDC167 NCR3LG1 ENTPD5 PCDHB9 DMWD SLC25A16 THRB LRRC57 GLT1D1 ANO8 MAB21L4 FSTL4 TYMP C2CD5 GAR1 LY75 ACSS2 ARL10 PCYOX1 METTL25B ZNF410 ZBTB38 CAMK2G PKN1 MLST8 GFER SETD9 RHD WDPCP ATPAF2 FURIN EVA1B ARL17A RIGI RBMXL1 IL17RE CCDC32 LTB4R KIF17 ARHGEF40 DCAF10 SYNJ1 LAMTOR2 BRI3 ASNSD1 NOM1 PSMG3 ILF3 EPB41L5 BLOC1S5 PEX10 TXLNB PIM1 ACSM1 SH3YL1 POLR2E UNC50 MYOM1 SEMA4G CILP RECQL5 MAP4K4 CPE PLEKHA4 CIMIP5 GOPC TREH SEL1L3 CACNA1H MMP16 BOLA3 KYAT3 POLG2 NHERF4 MYLK4 NDUFB8 GATAD1 PREPL CTNNB1 TNK1 FTCDNL1 POR FAM174C NGEF NCSTN SPEM2 ESM1 SPNS1 C12orf57 RAB27A KIAA1614 DKK3 ITPA SAAL1 MBTPS1 PPP1R14A DRC8 SFXN2 CCDC78 UBE2G2 TAF2 EXOC3 PALMD LAMC1 ZBTB7A TMEM175 CIAO3 COL9A2 PDF KCTD9 NPNT GPR176 OGFR MAP2K4 LMF1 RUNX2 WBP11 GABBR1 PRKCZ SCNN1G ZNF738 ARHGAP42 TLNRD1 DHX58 GPAM APC CPZ MIER1 ZNF496 SPTY2D1 DPY19L1 EXOC2 ZDHHC24 MTMR2 NCOA1 CABCOCO1 ZNF575 ZC3H11A MAP2K2 SUCLG2 UBE2Z TCF19 RRP15 GSTM2 CAVIN1 KHK GSTM1 TRIM63 RLBP1 LINS1 WDR97 RHOT1 TMEM184A PGP MRPL51 UVSSA MTREX PLS1 HAGHL GSTT2B USP47 LPL CCDC40 KLHL27 B9D2 NUTM2B IRS2 ZBTB20 COQ6 HES4 REST PAM MAPK14 CD5 NCKAP1 BCKDHA ROPN1B ATP6V0C TTLL5 NBL1 MRAS UGGT1 N4BP2L2 ZNF226 ZNF37A CLK3 AAMDC CBLN3 GCDH MOV10 TICAM2 ARHGAP24 PRIMPOL INAFM1 ERICH4 ACTR3C ADRB1 G6PC2 DCHS1 CENPU SMARCA5 FAIM2 POLG RSPO2 FBXO31 LY6D EIF3I TRIP11 SEC61A2 DMAC2 SLC2A11 GTF2H1 PMEPA1 CCT2 PIP4K2A RPA1 WDR35 OAS3 TMEM132E ALDH16A1 SV2A GYPE BCAR1 CCDC158 ACTR1A CPPED1 GRID2IP ATP1A1 CNOT12 TCF3 KLHL12 ZGLP1 ENPP3 IRS1 PLCB2 ADCY3 MCFD2 APOBEC3G ANGPTL5 BBOX1 RHOD SMG5 GLS VPS53 CENPV GDPD3 VMA12 FN3K ZNF608 HSPA4 METTL18 MUL1 ERP27 DRICH1 DDX51 CUL7 GBP7 LYG1 TTC14 DCPH1 CX3CR1 NPFFR1 RHBDL1 TESMIN ZNF431 ATN1 SLC38A9 JADE2 PLEKHM1 CRELD2 ACBD4 PPIL6 MAPRE3 H3C6 ZNF780A PARP6 WDR86 PCGF5 FKBP7 COPRS SLC25A51 CSRNP2 MANEA SESN3 CEP70 TPH1 MAF1 WBP1 NMB SLCO4C1 PLTP CDC14B PRRG2 PTPRJ ZNF112 NSA2 MAN2B1 NIP7 USP49 ADAM17 UBE2F PCDHB16 TMEM150A NKD1 CLXN CYP27A1 KRTAP5-5 PTPN6 BET1L ATOH7 MAP3K3 PHGDH TTC13 NT5C2 DBNL RB1 WDR27 VAPB PRDX1 SMAD9 CENPE ZNF518A PRXL2A MSH5 NIT1 IRF7 SAR1B MACO1 SSPN OMG NBPF1 LRP1 MRGPRF SVIL DNA2 B3GNT5 CAMLG NOD1 SLC25A19 GYS1 GET1 H3-3A THYN1 LOX PPP2R5E TASOR FUT2 ARHGEF28 KBTBD7 C1orf21 RBBP5 FRS3 DDX6 ANKRD10 CD40 MTSS1 PACC1 SAV1 RNF126 KCTD7 BOP1 BPTF SLC6A12 CARMIL3 OSGIN1 NUDCD3 INSYN1 VWCE PITRM1 ARV1 PRRT1 MAPK1 GNPTAB MOCS2 MGMT FSHR ZBED3 UPK1A RANBP10 CTTNBP2 ZNF770 FAM124B CLDN15 COG4 ADSS2 SAMD4A VILL MMS22L IL4 EXOSC10 INTS12 NUDT2 PLCD4 TC2N EMC9 TMEM234 FGF1 MYH11 ZNF493 TYK2 CCDC66 GTSF1L C6orf136 RNPS1 PTN XRCC4 RRAS2 VAV3 GALNT15 FBXO27 PALLD TTC23 NHLRC4 ARMC2 APOC2 TM2D2 ANKRD24 C1orf115 SLC23A3 ABL2 VAMP1 GSDMC DHPS ZC3H12A EIF2AK4 C17orf100 IL6 POLD2 CNTNAP1 TTC7B VANGL2 TSEN15 MRPL28 DCXR EED CDC123 DCPS CALR CYP21A2 PTPRD CDK5RAP1 CCDC9B PEX16 IL18R1 SACK1H KLRG1 ZKSCAN5 COL26A1 STAT3 UBXN6 PDE11A ANGEL2 HEMK1 STK17B IRAK1BP1 MGAT1 KIAA0408 CFAP58 MEGF6 REV3L PSD3 ZNF117 NF1 LMAN2L BCL2L2 UPK3A AMOTL2 FAM227A LRRC37A2 SGCB ERI2 PSCA CNN2 REN KCNE4 GLIPR1L1 PIGQ LAT RASSF5 ZNF454 ZCCHC24 TMTC4 FABP6 C12orf60 CDR2L MCF2L2 FOXP2 SDHB L3MBTL3 SNX10 LIN7C TBK1 ORAI2 NECAP2 RPS6KL1 NDE1 PTPN4 SRC INO80E IRF3 GNS RASGRF2 TADA2B BRICD5 FAT3 DNAAF2 STBD1 LRRC23 ALLC HSD17B14 SMIM29 MPC1 S100A10 NDUFB6 MLF2 H2AC8 RUFY2 UTP6 ZRANB3 ATG101 CATSPERE SLC33A1 BNC2 RSBN1L HGH1 PISD SCIN CALML6 SNF8 EPS8L2 KCTD19 LRRC15 CD14 WDR24 RNF130 HSD17B1 MAP6D1 TMEM244 TOMM34 TELO2 KMT5A CTPS1 NPC2 SOHLH2 DNAAF9 PARP11 WFIKKN1 PTPN21 OTUD7B GPX8 SSBP4 EBLN2 TMEM144 MS4A4A H1-2 ZNF318 ASPSCR1 PRR29 CHP1 STARD13 SUFU C1orf52 DOP1A STXBP4 MXD4 TXNDC17 NMI TSKU MSH6 SPDYE5 ABCB9 SSRP1 SACK1F MCC CABLES2 GP1BA CDC50A ANTKMT PGM3 PIAS4 HDAC3 SLC22A4 IFNAR2 PPP3CC YEATS4 G6PC3 TMCC2 SDHA GGCX VRK1 TTC31 EPB41L4A CHD7 CHN1 HDHD3 EFCAB5 TBX20 TRMT44 LRRC37B SPX SHISA5 GORAB AKR1C2 NUCKS1 MYO1F SLC30A9 NOMO1 TRMT10A HTRA1 BOK RMDN2 SYCE2 LMNA TMEM178B NPR3 MITD1 DSCC1 ZBED5 LDLRAP1 AIM2 GNL3 FANCD2 MYH7 CPAMD8 FGGY FN3KRP TDRKH IGHMBP2 MPV17L FHL2 FOXRED2 FUT8 BNIP3 SIRPB1 GNG5 DEDD2 PLEKHA1 RHBDL3 PMS1 MAN2A2 GLIS1 ALX4 SDHAF3 SLC35G2 STARD3 SUZ12 STK32B AIPL1 AFG2A SPATA7 FGG SLC7A11 TNS3 RDX PEF1 PKN2 DLG5 MICAL1 AK9 LIMCH1 CHRNB1 SMG9 TAS1R1 CROCC UBE3D SELENOF ST3GAL6 PATE4 OR2I1 POLR1F C5orf22 C2CD2L DCUN1D4 FASTKD4 DROSHA SMARCD3 ILRUN NDUFA3 GJA1 RNF8 ZNF205 AKR1C3 IGDCC4 NOSIP CHST2 MCIDAS PIK3R3 IRF5 NUSAP1 VIL1 GFRA1 ZMPSTE24 C1QTNF4 ZNF114 VSNL1 PTPRG OCIAD1 ANKRD27 STK38 ABT1 FANCG GPAA1 COP1 ICAM2 SPACA4 PLAU CFAP61 PCMTD1 LRRFIP2 AEBP1 RASGRP3 TBC1D30 PLD5 RASSF10 SLC16A9 POMGNT2 LIMD1 IL17RC THUMPD1 HOMEZ ARFIP1 TLK1 IQANK1 FBXO17 DPP8 PAX8 RNF139 FARSA NDC1 PMS2 SAC3D1 GMEB2 RIC8B DAPK2 LMF2 SLC22A3 MRNIP NT5DC1 HSD17B12 MSL1 CXXC4 UQCC1 CBX8 KTN1 ETAA1 GASK1A GRINA FRK LRIG1 CXCR2 ADGRA3 B4GALT7 NUCB2 TRMT11 LYRM4 KIAA1191 IMP3 CPSF3 CASP3 ZFP41 CD46 HGFAC C1orf54 WSB1 MYNN FES KCNH4 MOB2 SHMT1 CYBRD1 SMPD2 SMIM20 SRD5A3 RIMKLA ADK CYTH1 PDCD2L SLC22A5 RPE TUBG2 SMIM8 RAD51C DCAF16 CDK19 DMPK MTMR4 IFT140 GSTT2 PPDPFL MRPL20 DGKE PRKCH ZNF43 TANC1 HINFP CHURC1 YPEL3 ECI1 PAQR8 TAPBPL CCNL1 RPL10A MFGE8 RANBP9 ATP6V0E2 MOGS METTL26 SIK2 TRIP10 TRIM7 EFHD1 HLA-DPB1 SMYD4 SLC16A1 RAD18 PIAS2 F2RL1 ZNF235 CNOT9 MPHOSPH9 ABCA3 FIG4 LRRC39 SHARPIN GAS2L2 TNPO2 ZNF311 NFATC4 CEP126 AHRR CISD3 NFX1 COX14 UGT3A2 MNMIP1 BOC USP10 ABCB4 ALS2CL ZBTB1 AKTIP TGFBR2 CEP250 ADGRG6 RBM42 ZFP1 PARP10 NR3C2 ASAH2B KLHL24 HSD17B6 ACACB NDUFAF1 FAM20B ISCU MPDU1 FOLH1 FOXN2 CLDN23 VAMP5 LARS2 SNAP47 SEC16B MARK1 AQP11 AOC1 STK24 STAT2 FIRRM TICRR SNX15 PATJ RDM1 SLC1A4 PSPH EHMT2 TMEM272 CDC42SE2 UGGT2 PROSER3 SPHK2 TNFRSF17 OSBP2 LRRC69 RAPGEF6 NMT1 TRAP1 CCNF CCDC80 PRAG1 SLC39A4 CACNG1 CFDP1 DYNC2LI1 PTPN1 PPP1R3C MYBL2 DNMBP ICA1L MED19 CPN1 CCT6A HINT1 EXOSC5 FIS1 PLEKHA8 ITSN2 ANKRD34B TP53I3 WIPF1 TRIM74 KPNA6 PTTG1IP OAF UTP11 MESD EXOSC4 PARP9 EIF2B2 RORB GPBAR1 EIF5A ZNF71 CXCR4 AFF4 RMND1 ZBTB4 PLCD1 CDH4 NHSL3 NMUR1 BIRC6 TSGA10 PMM1 LBH PIGC GSTCD MRGPRD TGFB1 CARF SPOCK2 MYO1H DST ZNF341 DPAGT1 PADI4 DEPTOR FUT1 RCN1 COPS7B TRIM38 PCDHB12 FHL3 DCP2 RPS27L RNH1 SNX16 MYO15A PRKG2 CFAP68 CTHRC1 S100A14 COL24A1 CAMTA2 JKAMP CHCHD7 RFNG IPO8 EFNB3 RALGAPA2 SNTA1 COLEC11 MINDY2 PDS5A TEKTIP1 PSMF1 SLC16A4 PTGES2 CRLF3 PDLIM4 ITPKA NCAPD2 CTSH STIMATE ASAP2 CAV2 MS4A14 GIMAP8 MAP3K2 MRPS25 LST1 DRAM1 SMURF1 ZFP64 ITGB1BP1 LRCOL1 ABHD12 ATP5MC1 PRSS36 MPV17L2 TPCN2 CREB3L2 B3GNT8 PI4KA EGR3 MAPRE1 FMN1 PGS1 B3GNT4 ZNF93 DZIP3 IFIT1 RFT1 CD79B OS9 KCNJ13 ANXA5 TMEM165 PPP3R1 AMH CD83 CSNK2B PITPNM3 FBXO7 POLA2 SMAD3 SERGEF ESR2 RAPSN VPS28 FBXO22 GALNT4 ARHGAP10 SH2B1 TMEM52 CFL2 FIZ1 IFIT5 NRBP1 PRPS1L1 TOM1 SNX29 PHTF1 FER SCMH1 TULP4 RAF1 APOM AKAP9 ABCD4 TMBIM4 ABCC1 TTI1 GAL XRCC5 CGREF1 ETHE1 SLC35G6 RGS5 LRWD1 DXO ADCY4 SCO2 LSM1 PCOLCE2 CALHM6 MB21D2 LRRC8B SMIM22 THUMPD3 GSTT4 SERTAD3 DHFR NTAQ1 GPR153 ABLIM3 MAMSTR KHNYN CTCF CALM3 TFB1M ERCC3 KLF11 MYO10 LPIN1 PPIP5K2 TMEM184B COX4I2 INTS8 VPS13C MRPL48 DDX17 INO80B CCM2 BMPR1A SH3RF1 ATP8A1 CUL4A LRCH1 CRHR2 CKAP2 CEP104 CPLANE2 BHLHE41 RPS20 MYL12B TCN1 GRM2 SFMBT2 RABIF PLB1 SMIM35 ARPC2 STOML3 ZNF20 TEAD3 SUN2 WNT2B ZBED4 SNORC MOB1A ATP7B AQP9 KCNJ16 CCDC50 TATDN2 SMOC2 SCARA3 FAIM APPL2 LIN28B RRN3 BCL2L11 FTCD SNTB2 KIF5B LRRC46 UGT8 MICU1 ASXL2 CRYAB EEF1AKMT3 GAB2 RTF1 BST2 SACK1C TRMT112 SOX8 CEP120 WDR19 IGSF22 PUF60 PTPRZ1 SF3A3 PACSIN2 TM2D1 WARS2 E2F1 MROH9 TOR3A MKRN3 SCFD1 KPNA2 DUSP4 NEIL1 S100A16 NATD1 NFE2L1 NEK5 BCAT2 BCS1L AP2A1 ZKSCAN2 TSFM NEURL4 HRAS EZH1 MRPS33 DTYMK COQ8B PNP LSMEM1 NUDC CRCP RCC1L DESI1 PDE4C CENPO FAM167A DRD4 PCYOX1L F10 LRRC61 FAAP20 EYA2 SFT2D2 DPF2 DYNC2I1 TRIM68 PRR12 MRPL43 AGRN TEX264 COA5 CXCR1 PHGR1 LACTB MED21 FANCF HAGH KLRG2 PIM3 RBP4 KCNAB1 SKP2 LILRB2 NME2 DDTL MFSD12 DNAJC13 PPHLN1 SERTAD4 BRINP3 ZNF208 DYSF OBSL1 DIS3L SERPIND1 GLI4 ANKRD13B LRRN2 ZNF774 RAB43 AMZ1 GCC2 PLPP5 CCDC116 CDC25B DEAF1 CCDC17 LRRC58 BPNT2 PHLDB3 RAB22A PKD1 BEAN1 TSEN2 TMEM8B ABHD15 SND1 PPIA NOC3L DNAJA4 RHCE FOXO6 PBLD PERM1 XRCC2 MTCH2 HEBP1 MTMR6 PIK3CD CTSA CCDC57 MYLK2 MAP1LC3A TARS3 HMGXB4 MRPL54 TMEM9B CDC7 ARL2 SFMBT1 TWIST2 COL5A3 GBP1 TBC1D22A SNAPIN LUC7L2 GCN1 PAPSS2 SYNGR2 WNT10B SRP19 NUBP2 TLCD2 WBP4 ZNF304 ENPP4 MLXIP EME2 PUS7 PLEKHO2 PDHX FAM8A1 ZNF697 SLC39A13 HEG1 CTDSPL PPP1R15A ZNF414 RABAC1 LRRC36 TDRD9 SLC68A1 S100A1 TBX2 ABHD6 TOMM22 TASP1 ZNF710 KATNBL1 GDI2 SLC8A3 RARS1 EIF4EBP3 RPS9 KCTD13 YWHAQ OSTN WDR91 SH2D3C CRELD1 ADAR RRP36 BBS1 KNOP1 BRSK2 MFAP5 RAB40C ABCC8 PDE2A ANKRD26 UBXN7 PLOD2 POFUT2 DPP3 SMIM14 MFN1 YWHAB
